Paper: PMC11574202
Gene lists read by software from the paper's tables and supplementary files (Rummagene). Names were converted to human gene symbols, whatever the organism studied; row order is not kept.

Column: 41467_2024_53225_MOESM5_ESM.xlsx-unt_negVpos-Symbol; 41467_2024_53225_MOESM5_ESM.xlsx-xbp_negVpos-Symbol
Genes (284): ACTN4, ANAPC15, ANKRD18A, ANLN, ARF1, ARF3, ARF4, ARF5, ARF6, ARFGAP1, ARFGAP2, ARFGAP3, ARFGEF1, ARFGEF2, ARFIP1, ARFIP2, ARFRP1, ARL1, ARL10, ARL11, ARL13A, ARL13B, ARL14, ARL14EP, ARL14EPL, ARL15, ARL16, ARL17A, ARL2, ARL2BP, ARL3, ARL4A, ARL4C, ARL4D, ARL5A, ARL5B, ARL5C, ARL6, ARL6IP1, ARL6IP4, ARL6IP5, ARL6IP6, ARL8A, ARL8B, ARL9, ASB13, ATP1B3, ATP6AP1, ATP6AP2, ATP6V0C, ATP6V1C1, ATXN2L, BAG6, BCAP29, BCAP31, BEND2, BEND3, BEND4, BEND5, BEND6, BEND7, CAB39, CAB39L, CAMLG, CCDC22, CCDC57, CCNB1, CCNC, CCND3, CDKN2AIP, CDS1, CDS2, CERS1, COASY, COG1, COG2, COG3, COG4, COG5, COG6, COG7, COG8, COMMD1, COMMD10, COMMD2, COMMD3, COMMD3-BMI1, COMMD4, COMMD5, COMMD6, COMMD7, COMMD8, COMMD9, CREBBP, CSNK2B, CSTF2T, CTNNB1, CUL3, CYB5R4, DAXX, DCAF4, DERL1, DERL2, DERL3, DYNC2I1, E2F1, EIF4EBP2, ELOA, ELOF1, EMSY, EXOC7, FASN, FNDC3B, FUT4, GATB, GET1, GET3, GET4, GIGYF2, GNPTAB, GOLT1A, GOLT1B, HDAC3, HLCS, HNRNPA2B1, HRAS, HSD17B12, HSP90AA1, HSP90AB1, HSP90B1, HSPA14, IER3IP1, IL17RA, ILF2, ILF3, INO80C, KIF5B, KPNA2, KRTAP22-1, KRTAP6-1, LAMTOR1, LAMTOR2, LAMTOR3, LAMTOR4, LAMTOR5, LELP1, LEO1, M6PR, MAN1A1, MAN1A2, MAN1B1, MAN1C1, MAN2A1, MAN2A2, MAN2B1, MAN2B2, MAN2C1, MANBA, MANBAL, MANEA, MANEAL, MAPK14, MARK1, MARK2, MARK3, MARK4, MED16, MED24, MGA, MGAT1, MGAT2, MGAT3, MGAT4A, MGAT4B, MGAT4C, MGAT5, MGAT5B, MRPL13, MRPL36, MRPS16, MRPS26, MTMR9, NAA35, NAA38, NAGPA, NAIP, NAPG, NCOA6, NELFCD, NF1, NF2, NPRL3, NSD2, NSMCE1, ODAD3, ODR4, PAAF1, PCNP, PCP4L1, PDCD10, PDCD7, PGAP2, PIGC, PLPP1, PLPP2, PLPP3, PLPP4, PLPP5, PLPP6, PLPP7, PPP6C, PRAMEF6, PRKCSH, PTAR1, PTPN23, RAB21, RAB24, RAB2A, RAB3C, RAB3GAP1, RAB5A, RAB5B, RAB5C, RAB7A, RABGGTA, RABGGTB, RAD51B, RANBP1, RMC1, RNF20, RPUSD1, RPUSD2, RPUSD3, RPUSD4, RTTN, SCYL1, SCYL2, SCYL3, SEL1L, SETD1B, SGTA, SH3GLB1, SKIC8, SLC10A7, SLC35A2, SLC39A9, SMG7, SMIM30, SNX3, SNX5, SPACA1, STN1, STT3A, STT3B, STX5, TAF11, TAF13, TAF5, TASOR, TCEA1, TGFBRAP1, TM9SF3, TMED2, TRIM28, TUBE1, UBIAD1, UBL4A, UCN3, VHL, VMA12, VMA21, VPS25, VPS29, VPS35, VPS35L, VPS52, VPS72, WASHC4, WASHC5, WBP1, WDR83, XRCC4, XTBD1, ZEB1

Column: 41467_2024_53225_MOESM10_ESM.xlsx-SuppData8_Validation_sgRNAs-gene
Genes (29): CAMLG, CCDC22, CCDC93, COG3, COG6, COMMD1, COMMD10, COMMD2, COMMD3, COMMD4, COMMD5, COMMD6, COMMD7, COMMD8, COMMD9, GET1, GET3, GET4, LEO1, MAN1A2, MAN2A1, MGAT1, SMG7, TM9SF1, TM9SF2, TM9SF3, TM9SF4, VPS35L, WASHC5

Column: 41467_2024_53225_MOESM14_ESM.xlsx-Figure3-Unnamed_1
Genes (6): CCDC22, COG3, COG6, LEO1, SMG7, TM9SF3
